Paper: PMC6170391
Source: Rummagene, which extracts columns of genes from supplementary tables. Genes are given as human symbols even where the study used another organism, and not in the table's order.

Column: 41375_2018_92_MOESM7_ESM.docx-0-Gene_symbol
Caption: In the HeH group, 252 genes were differentially expressed between cases w/wo dup(1q); 196 (**7**)  Supplementary Table 7(DOCX 31 kb)
Genes (190): AADACL4, ACACB, ACBD6, ACTR5, ADAM15, ADAR, ADGRB2, AKAP12, ALPG, ANKHD1-EIF4EBP3, ANKRD45, ANXA7, APBB1, APELA, ARHGAP32, ATG9B, BBS4, BMP3, C1orf105, C4orf51, C9orf153, CABLES2, CAMK2D, CAV1, CCDC83, CCNG2, CDC123, CDC50B, CDHR3, CERS2, CFAP184, CFAP276, CHRNB3, CLDN24, COP1, CSF2, CSMD3, CTAG1B, CTAG2, CXCL17, CYB561, CYP2F1, CYP2W1, CYP4B1, DAP3, DCAF8L1, DCAF8L2, DDIAS, DGKB, DMRT1, DMRT3, DOCK10, DPM3, DYNC2H1, EIF2D, ELK4, ESRRG, FABP7, FATE1, FBLN2, FKBP9, FSTL4, GABRB1, GALP, GPR162, GPR68, GPR75-ASB3, GSDME, GSPT2, GSTA4, GTF2A1L, HJV, HMGB4, HSPB3, HTR3E, IGDCC3, JAG2, JTB, KCNA4, KCNIP1, KCNQ2, KIAA1549L, KIF9, KRTAP10-6, KRTAP9-8, KRTCAP2, LBH, LEP, LGALS16, LHX9, LMTK3, LOXL4, LTAP1, MAPT, MEI1, MIOX, MRPL9, MYOT, NALF2, NCR2, NENF, NLRP4, NME5, NPM3, OR13C5, OR13C8, OR1J1, OR1J4, OR1N2, OR2T27, OR51B4, OR52N5, OR7G3, OVCH1, PDC, PDE10A, PFDN2, PGM5, PIP5K1A, PKD1L2, PLEKHO1, POLR3C, POTEA, POU2AF1, PPA1, PPM1N, PRAMEF12, PRDM9, PRDX6, PRL, PROP1, PRR23C, PRSS38, PSMB4, PSMD4, PTF1A, PYHIN1, RAB13, RABGAP1L, RBM46, RDH13, RIMS2, RTL3, SATL1, SCAMP3, SERPINB3, SETDB1, SFXN4, SHISA3, SLC15A5, SLC26A3, SLC39A1, SLC39A12, SLC9C2, SMPX, SMTN, SMYD3, SNRPE, SPAG4, SPATA12, SPDYC, SPRR1A, STK32A, TAAR1, TAS2R38, TBC1D21, TBX10, TCF24, TCFL5, TEX46, TGM5, TMEM61, TMEM63C, TRIM31, TRIM47, TRIM64B, TTPA, TUBB4A, UBE2Q1, UFC1, UGT1A1, UGT1A3, VAX2, WNT2, ZC3H11D, ZIC4, ZNF527, ZNF735, ZNF831, ZNF853

Column: 41375_2018_92_MOESM5_ESM.docx-0-Gene
Caption: in the seven cases analyzed (range, 18 to 74 SNVs per case; Supplementary Table **5**)  Supplementary Table 5(DOCX 55 kb)
Genes (28): ASH1L, BLZF1, BRINP3, C1orf226, CELF3, CRNN, FLG, FMN2, KCNK2, KCNT2, LCE1C, LCE1D, NBPF10, NBPF14, NBPF15, NES, OR2T27, OR2T34, PARP1, PBX1, PDE4DIP, PLA2G4A, RC3H1, RPRD2, S100A7A, SNX27, XCL1, XCL2

Column: 41375_2018_92_MOESM8_ESM.docx-0-Gene_symbol
Caption: In the HeH group, 252 genes were differentially expressed between cases w/wo dup(1q); 196 (7**8**)  Supplementary Table 8(DOCX 44 kb)
Genes (398): ABCA7, ABCC10, ABCC2, ABHD14B, ACAA1, ACAD10, ACBD3, ACBD4, ACP4, ACSF2, ACSL5, ADAM23, ADIPOR1, ADORA1, AHCTF1, AIF1L, ALKAL2, ANGEL2, ANKRD27, ANKRD53, APOL1, APOL2, ARAP1, ARHGAP25, ARHGAP29, ARHGAP35, ARHGAP45, ARID3A, ARMH3, ASB9, ASGR1, ASPDH, ASPM, ATP13A3, ATP5F1D, ATXN7L3B, AXDND1, B3GALNT2, BAZ1A, BCL2L12, BDH2, BMPR1A, C19orf25, C1orf35, C1orf54, C5orf63, C6orf89, CAMK2G, CAMKK2, CAPN3, CAPN8, CATSPERE, CAV1, CCSAP, CCT2, CD109, CD55, CDC27, CDC37, CDC73, CENPL, CENPN, CEP170, CEP350, CEP57, CEP70, CHAD, CHMP7, CHRNG, CHSY3, CKAP2L, CNOT2, CNST, COPB1, CRIM1, CRNKL1, CSDE1, CTDSP2, CYSLTR2, DCTN1, DDX59, DEF6, DESI2, DFFA, DHX15, DHX40, DHX9, DIRAS1, DNM1L, DROSHA, DUSP12, DUSP26, DYNC2LI1, DYNLT2, ECD, ECM1, ECT2L, EFNA3, EGFL7, EIF2A, EIF2AK1, EIF3M, EIF4EBP2, ELFN1, ELK4, ELOC, ELOVL5, ENY2, EPB41, ERCC2, ERO1B, EXO1, FAM110C, FAM174C, FAM177A1, FAM86B2, FBXO28, FERMT1, FHIP1B, FHOD1, FITM2, FNBP1L, FRG2C, FSTL3, FUT2, FXR1, FYTTD1, GABPB1, GAD2, GALM, GALNT9, GBA2, GHDC, GJA4, GLB1L, GLUL, GNA15, GNAT2, GNG12, GNL2, GNL3L, GORAB, GPR146, GRB7, GSS, GSTZ1, HAMP, HCFC2, HDGFL2, HEATR1, HEMK1, HEXA, HNRNPA1, HNRNPK, HOXB4, HR, HUWE1, ICAM5, IVNS1ABP, JCHAIN, KATNA1, KCNH7, KCNMA1, KCTD3, KLHL20, KLRC2, KPNA4, KRTAP5-8, KRTAP5-9, LARP1, LAS1L, LCN6, LDAF1, LIN9, LMO1, LPGAT1, LRRC70, LUC7L2, LY6H, LYRM1, MACO1, MAGI3, MAMDC2, MAOA, MAP1B, MAP3K5, MATR3, MAVS, MBD3, MCOLN2, MCU, MED16, METAP2, MIA3, MIEF1, MLEC, MMAA, MMS19, MRPL55, MRPS27, MTF2, MTRR, MUC1, MX2, MYEF2, MYH15, NAA40, NCKAP1L, NCMAP, NDRG3, NEIL1, NEK3, NENF, NFE2L2, NFRKB, NLRP12, NOL10, NOX3, NRIP1, NUDT16, NUP133, NUP54, ODR4, OLFML2B, OPA1, OPALIN, OPRK1, P4HA2, PAIP2, PARP16, PARP4, PCDHGA11, PCSK4, PDGFA, PGAP4, PGM1, PHKA2, PIAS2, PICALM, PICK1, PINK1, PIP4K2B, PKP1, PLAAT2, PLEKHG1, PLXDC2, POLR1E, POLR2E, POLRMT, POU2AF1, PPFIA4, PPM1F, PPP2R2A, PPP2R3C, PPP2R5A, PPP4R2, PRICKLE1, PRMT8, PRR15, PRR15L, PRSS16, PSMC6, PTBP2, PTPRH, PUM2, PVALB, QSOX2, RAB3GAP2, RABGGTB, RAD21, RAI1, RALB, RBM34, RC3H1, RCC1L, RCHY1, RCOR3, RETREG1, RETSAT, RFFL, RGP1, RGPD4, RHOBTB2, RHOD, RMP64, RNF2, RPA4, RPL39, RPS6KC1, RRM2, RRP15, RWDD4, SAG, SAMHD1, SCAMP2, SCLY, SCML4, SEC61A2, SEC63, SEMA3F, SFXN5, SHROOM3, SLC25A15, SLC25A42, SLC35E2B, SLC36A1, SMG7, SMUG1, SMYD4, SNRPE, SNW1, SNX6, SP7, SPI1, SRGAP2, SRP72, SSTR2, STIM1, STK11, SUFU, SUZ12, SYT5, TADA1, TAF8, TANGO2, TBC1D4, TCEAL1, TCF4, TCOF1, TCP1, TEX11, TEX261, TFB2M, THG1L, THOC1, THOC5, TIMELESS, TIMM17A, TIPE3, TLN1, TMEM129, TMEM140, TMEM164, TMEM31, TMT1A, TNFRSF12A, TOMM20, TOR3A, TPGS1, TPP1, TPR, TRAF5, TRANK1, TRIL, TRIM11, TRIM23, TRIM24, TRIM25, TRIM37, TTC13, TTC31, TTF1, TUBB3, TUBGCP2, TXLNA, UBA1, UBE3A, UBE3B, UBXN2A, UNC45A, UQCC4, UQCR11, URB1, USP46, UTP23, UTP25, VAMP4, VASH2, VDR, VPS33A, WAC, WASF2, WDR26, WNT2B, XPR1, YBX3, YIPF1, YME1L1, ZBTB18, ZC3H11A, ZFP1, ZNF10, ZNF157, ZNF195, ZNF567, ZNF678, ZNF75A, ZNF831

Column: 41375_2018_92_MOESM6_ESM.docx-0-Gene
Caption: the validation cohort (n = 111) revealed SNVs in ≥1 of these genes in 7**6**  Supplementary Table 6(DOCX 96 kb)
Genes (6): BLZF1, FMN2, KCNT2, LCE1C, NES, PARP1
